Paper: PMC6815842
Gene lists read by software from the paper's tables and supplementary files (Rummagene). Names were converted to human gene symbols, whatever the organism studied; row order is not kept.

Column: JCMM-23-7762-s003.xlsx-KIAA0930_cor_data-symbol
Caption: All data sets generated/analysed for this study are included in the manuscript and the **[Link]**  Click here for additional data file
Genes (498): LIMD2 PKMYT1 LHFPL2 PLOD3 TTC19 C1QB CSTA CCDC88B PML CD74 MCUB CHPF2 LAPTM5 PLEKHO1 HCLS1 C1S PPP1R18 LIFR CD46 FMNL1 C1RL KCTD17 GM2A ZYX IQGAP3 PRR7 PIK3C2A PHETA1 LPAR5 CYTH4 RIN1 OPHN1 IKBKE FNBP1L WWC2 HAMP IL10RB HM13 FXYD5 PLK1 TNFSF9 MYBL2 PRSS36 RIN3 TMEM121B SIGLEC1 TIMP1 TAGLN2 SNX20 MAP4K1 DOK2 MAGI1 SERPINH1 TOPORS TMEM132A RAC2 GALNT2 WAS ADA ZDHHC21 CD300LF CD101 CENPA DPP9 AKAP6 ABCD1 G6PD IL12RB1 SLC2A6 VAV1 PYCARD ARRB2 CAVIN3 CSF3R GNA15 NCOA7 LRFN1 MAGI3 RPS19 C2 RGS10 NUBPL LPXN C19orf38 GTSE1 TBXAS1 ZMYND11 GMPPA EXTL2 ARHGAP30 IRAK1 PCCA EFHD2 TMIGD3 RUNX1 ALOX5 PARVG SIGLEC9 CRELD2 GPAT3 SLAMF8 COL4A3 AVEN PTPN21 P3H1 TMC8 PLEK BLTP1 CFD DHX37 LMNB1 MUC12 EMILIN2 FAM78A SDS ISG20 DOK3 TMEM214 MICU2 UNC93B1 CSF1R NCF4 IMPDH1 ARHGAP22 SPIN1 TPPP2 ZNF44 ZNF433 CLMN CPEB3 MAN2B1 PILRA HSD11B2 POU2F2 FBXO3 TIPE2 VMO1 CD53 MYO1G CDKL2 CDC14B BATF TNFRSF18 SPHK1 TRIM2 PHLDA3 CD68 MYO1F ADAM8 SOS2 MPC1 ALDH6A1 PLAUR LILRB4 LY96 SUCLA2 PFN1 SLC52A2 ACVR2A EDEM2 LILRB1 KRABD2 FCGR2B PLB1 CMTM3 FERMT3 PIMREG SERPINF1 COBLL1 CDCA3 IGSF6 IFNGR2 CD72 PDE7B ARHGAP45 TSPYL4 ADGRE5 RANBP3L CD37 FBXO6 RNPEPL1 ZNF136 LILRB3 IL20RB PTCRA SIPA1 COLGALT1 DAGLB SH2D2A NR3C2 NOD2 PABIR1 NKIRAS1 CCDC186 SH2B2 UHRF1 IL4I1 VOPP1 EMP3 RALGAPA1 KIAA1328 CDADC1 ACADM NAGK LNX1 TRIP11 MOB3A NUP62 SH3BP1 BCKDHB ZNF112 GAL3ST4 TREM2 BMP1 PRAM1 CD300LB FCHO1 HJURP PSMB10 RGS19 MAP4K3 TNFRSF1B TMEM245 CXCR3 CD4 MPPED2 MILR1 CRYBB1 CARS1 ITGAX CDCA8 CALHM6 BIRC5 HCST ZDHHC18 ZNF677 SPI1 IL18BP FREM1 ARL11 MGAT1 LAT2 MYO9B ASF1B OPRL1 P4HB APOBR CSF1 GRAMD1C RUNX3 PGLS GPSM3 CEBPA CD86 C1QTNF6 GPALPP1 ZCWPW2 TMEM44 FBXL4 TRIB3 STAC3 CORO1A EIF4EBP1 AUH XPA RHOG IL2RG MZT2A SECISBP2L LENG9 ZNF684 C1QC VIM THSD7A PTPN6 ZNF91 GRIN2D GPRIN1 SEMA6D RRM2 HK3 PALS1 ACADSB C11orf24 ADAP2 BAX TYMP ANXA2 TK1 MEGF9 CD300C CARHSP1 DBNL KIF20A NAGPA RAB7B ARPC1B MCM5 DMAC2L CTSZ THRB GPRASP3 IL2RB LY86 CLASP2 SH3BGRL3 RHBDF2 ADAMTS14 PEG3 LSP1 MYDGF SLC15A3 PCMTD2 FBXL3 RCN1 DBT CEP55 SAMHD1 FKBP10 CENPC CD276 PPARGC1A IKZF5 C1QA DTX2 PPM1A RELB STX4 DGKZ CD7 VWA8 RABGAP1 KCNN4 FCER1G ITGAM USP53 AK3 CYBA TNFRSF1A SAV1 NCF1 FUT7 L2HGDH SP140 NUDT1 CDCA5 TOM1L1 SRM RBCK1 C1orf162 LAIR1 HSD3B7 FCGR1A TWF2 TACC3 JAK3 UNC13D LTB EBI3 GPX1 PTTG1 MMUT AP2A1 DNAJC27 KXD1 PNRC2 CYBC1 PRMT9 PTGR3 SH3GL1 SELPLG CMTM7 MED21 S100A11 SPC24 MAPK8 EPB41L5 CHST11 LILRB2 PLCL1 CNPY3 ZNF844 PLTP LST1 AURKB APOBEC3G BLOC1S3 MYO6 IFI35 ZNF441 WLS C3 KIAA0930 AIF1 MSC KTN1 TAPBP UBE2C HDHD2 TMSB10 GRK6 SYNJ2BP PIP5K1B APOC1 IL10RA CHEK2 BID SIGLEC10 TYROBP APOOL ARHGAP24 CD6 TSPAN7 EIF3B ZNF385A REEP4 TPX2 IGFLR1 CEBPB RNASE2 SLC29A3 SHISA5 DEF6 GMIP CARD11 ETV6 TPD52L2 CDKL1 RNF38 CASP4 TNFSF13B ITGB2 CDC20 BRMS1L LCP1 CIPC RNF152 CCM2 TEAD4 PSTPIP1 DOK1 BCL2A1 TBC1D4 RUBCNL FKBP11 GLIPR2 CARD16 APOBEC3C OSCAR CCL5 LIMK1 GPR84 SLC12A9 SDC3 RCC1 DLG2 NCKAP1L AP1M1 NRBP1 CD52 CD3D FBXO34 RELT RFC2 LGALS9 CCDC121 E2F2 SASH3 AGAP2 CARD9 NDRG2 PDIA4 ARHGAP5 SOWAHD LGALS1 RPS2 TMED9 PEDS1 C1R MTURN SEC61A1 NFAM1 RPS6KA4 ADGRE1 CD14 TRPM2 MMP9 SCAPER HCK SLC37A2 LTBR VKORC1 CKLF ARHGAP9 CD33 CSK WDR20 FCGR3A

Column: JCMM-23-7762-s003.xlsx-PSMD6_cor_data-symbol
Caption: All data sets generated/analysed for this study are included in the manuscript and the **[Link]**  Click here for additional data file
Genes (498): MICAL3 NIPSNAP2 PDHX EIF1B TMEM230 ADORA2A SHOC1 FH OXNAD1 ARF4 DISC1 ATP6V0B NDUFB9 PSMD6 PLGRKT TRMT10C MFSD6L S100A2 GIT2 EEIG1 ZNF503 SLC27A4 AHSA1 PFKFB2 SH3BP2 GCGR CDC50B THOC7 AFF3 CDON SLC9A2 EHBP1L1 FAM222A RANBP3L SLC25A35 ENO2 NDUFC2 VSIR TRIM9 BIK ADH1C RHCG CCND1 PIK3C2G ATP6V1G3 ANO10 RASSF2 SNAPC5 ANAPC15 YEATS2 ATP6V1B1 SIX4 STT3B PRRG2 TRIM50 C4B CAPN12 ATP11A AREL1 SLC17A4 CEND1 ABHD5 COL23A1 LYPD6B MCTP2 NKIRAS1 MRPL34 SH3GL2 ZNF582 CLCNKA TSFM PPP4R2 PDHB SERTAD2 ATP5MG CALCA APEH BHLHE41 CEL LSAMP DNM1L TLR3 CYB561D2 MAN1C1 GDE1 SNX33 ATP6V1D RHBG STMP1 TPD52L1 FOLR3 GRIK3 MTHFD2L MARCHF10 SACK1B TMA7 FBXO17 SLC16A3 AP5M1 KSR1 BTBD16 BRCC3 DPYSL2 RIT1 WDR81 LSM3 SLC4A1 SEL1L3 GLT8D1 MRPL1 EDA2R NME6 BSND TJP3 EPB41L4B ALAS1 VEGFA SLC6A4 PPM1E THRSP KLK1 MRPS25 SEMA5B KBTBD12 MTMR11 PCCB THUMPD3 EXOSC7 FDX1 GAL3ST1 DYNC1LI1 PRMT8 STAP1 CHAC2 CHCHD4 HK2 MOB3A ABLIM3 MRPL3 PREX1 MRPS28 CLCNKB SLC38A3 UBP1 DMAC1 DUSP15 CNTN3 NDUFAF5 DDB2 HOXB9 ATP5MJ OXGR1 PPP1R13L ERP27 SHQ1 ATP5PF ATP1B3 NRL TGFA LRRK1 CLDN8 CDCA2 SLC25A3 CYP2J2 PRR15 COXFA4L2 MTRES1 NDUFAF4 ALPK2 P2RY1 STK10 SLC4A9 PBDC1 ASF1A ADGRF1 SLC19A2 PDE12 COX18 MED20 KCNK3 ATP5F1A ST8SIA4 TMEM9B ATP6V1H GABARAPL2 HSPH1 TUSC2 CYCS ATP5F1C ANGPTL1 SHMT2 PLEKHD1 MCCD1 C17orf107 OSMR ASB5 CMC2 TRNP1 HEPACAM2 GORASP1 FAM81A MAP3K14 GLIS1 AK3 ARL4D STRBP RASGRP4 MRPL48 ARHGAP26 PSKH2 RIMKLA POFUT4 PLA2G3 LRRC52 ATP6V1A MRPL35 MOB1B PLXND1 MPV17L2 TIMMDC1 SPTSSA AVPR1B LYPD6 HYKK ABCC3 GPRC6A DECR1 MYCBP TNFAIP6 SLC16A7 ASPNAT BDH1 PER2 NR0B2 UCHL3 HSP90AA1 KCTD6 PPP1R1B NOL3 TIMM23 ANKRD9 SVOPL GPC3 PTPRE CKMT1A DNASE1 B4GALNT3 UQCC5 PYGL SLC9A4 EGLN3 SLC2A12 PDHA1 ZNF395 POLR2K PDCD6IP APOO SLC25A39 FBN3 STC2 HILPDA ZC3HAV1L GSKIP ATP6V0A4 BCL9L ARHGEF10 SCAP SCARB1 CLNK VWA5B1 SUMF1 CAAP1 ZNF726 PXK SCOC CA10 PSTK FAM3B ACTR8 ATP6V1C2 CNOT10 CKMT1B SLC26A7 DHRS7 TMEM117 CBR1 COQ3 CCDC174 HACD3 ARIH2 SYNE4 ADRB1 GLB1 PHKA2 COX5A ANAPC13 STX18 INPP5J KNG1 PCP4 MAPK4 ANGPTL4 PVALB GABARAPL1 IGFBP3 DIRAS1 HIGD1A CMC1 PPM1H RIOX2 AAGAB ODAM AMFR NUDT9 PTPRM DGKD RPP14 TRNT1 AQP5 FA2H SEC22C RALGPS1 COX7A2 SLC4A11 ARMH4 COX7B FNDC5 GMPR CTNNAL1 KCTD1 IRX3 TMEM213 KRABD3 DNAJC22 RFT1 PCSK6 PTS TIMM10B CHMP2B SETMAR MAPKAP1 INSYN1 ZNF496 DHRS11 QRFPR ATP6V0D2 OXSM ESRP1 ATP6AP2 IL18R1 TMEM91 GOT2 FGF9 TCAIM POU2AF2 ZDHHC3 SVIP HPCAL1 SLC25A26 NDUFB1 C6orf136 TPPP2 PLA2G4F FOXI1 PNMA2 FXN RAB37 FBXO2 SUCLG2 MKRN2 NDUFA6 SUCLG1 ST3GAL6 MRPL47 SETDB1 TMPRSS2 PLD2 RASA3 EHD2 TMEM61 PPA2 MLH1 SYT10 PLPP4 SERPINA5 TMEM53 NUPR2 VWF RDH11 COQ10A TUBB2B MRPS22 DNAJC25 ISCU TFCP2L1 ADK HACL1 SPTBN2 NDUFB5 NDUFA9 BLCAP EPN3 TET3 FAXC DPH3 FAM169A SLC28A1 GRHL2 RGS12 UBA3 KCNE3 UQCRC1 OXCT1 ENPP3 TMEM33 C16orf89 CDK18 ABHD3 NETO2 PTPMT1 EIF4E ACLY UBE2E1 NDUFB3 PRSS22 MYO3A MKKS COXFA4 TYMS GABRD RAB5A CGREF1 SELENOK SLC24A2 SLC25A38 ELP6 SAP30 NDUFB6 ARL8B ADCK1 EMC3 ATPAF1 GGT6 SACM1L NEK6 SEC13 ATP6V1G1 MYZAP APTX SEZ6L2 CA9 MLKL P2RX7 CALM2 SLC6A3 TNFRSF10A TMEM116 PDK1 GLRX5 OGFOD1 PRKCD RBBP8NL TMEM50B MROH8 DMRT2 MPC1 UQCRFS1 DIAPH2 ABHD17C PFKP TICAM1 MSI2 GPD1L SPCS1 FZD1 STRA8 HPRT1 SMIM5 SLC25A5 PLAG1 RAB25 SRARP DIRAS2 NLGN1 GTF2A2 HCCS CHCHD7 SYNGR3 RAF1 MTCL1 AQP6 FRMD7 PFN2 TEX264 BAG1 LARS2 ADGRF3 RTN4IP1

Column: JCMM-23-7762-s003.xlsx-RPS24_cor_data-symbol
Caption: All data sets generated/analysed for this study are included in the manuscript and the **[Link]**  Click here for additional data file
Genes (497): UBA52 MRPL55 EEF1AKMT1 CZIB RPS15A NEK4 HTT RUVBL2 PYM1 STX8 SMG1 REST RPS3A ZNF511 LGALS1 HERC2 NELFE KIF1B USP24 MPG NME3 RPL28 TMSB10 RALY GEMIN7 XPO4 CIAO2B ZNF688 SMIM26 HIPK1 EFNA3 SNRPF RPL30 DRAP1 ZNF81 RPL22L1 DPP8 FBXO11 YLPM1 EML5 BLTP1 KLHL11 PGLS HEATR5A TRAPPC11 EEF1G KRABD2 SFR1 SARNP FARP2 AP1G1 CLPX POMK ITPA TBCB DDX49 GTF3A RPS29 RPLP0 PI4KA PSMB4 RPL23 RPL3 TRAPPC2L LRRC23 UBR3 FAU RPL23A RPL7 DUSP23 RPL34 NUTF2 MYO6 PSMD13 PDPK1 RPL27 ATXN1L GLYR1 PSMB1 SEM1 AKAP9 RPS20 MTOR VAMP5 GSTO1 ASXL2 UBR1 ZFYVE9 BTF3 TEAD1 PCGF1 COPS6 CCDC186 NT5C2 RPL18A SNRPB IREB2 TSPO TSTD2 PFDN5 ZFAND2A RPS19 SERGEF NOPCHAP1 RHOG SIK3 ARHGEF18 UFC1 CEP104 RPL11 MRGBP COMMD6 LAMTOR2 AVEN PHB2 MRPL21 ANKFY1 C19orf53 RPLP2 USE1 KMT2C CHD9 RPL32 WDR74 RPS11 DNAJC11 PHLDA3 NDUFS5 USP34 METTL26 COMMD3 RPL37 MRPL51 PSMD4 NACA ZNF445 MRTO4 LSM2 GOLGA4 RACK1 C12orf57 PIKFYVE RPL18 POLR2I CERS5 RNASEH2A EIF4EBP1 ZNF524 BCL7C B3GALNT2 SMC1A TP53BP1 FHIP1A PLP2 GNL3L NAP1L1 KPNA6 EBPL MRPL23 RPS3 CWC15 RPS10 EPG5 C18orf21 ALKBH2 CSNK2B MTF1 HSCB UBE2I PPIB HRAS DHX15 GADD45GIP1 POLR2G PRR14L RPL41 MEA1 ERCC6L2 RPL12 SNX19 NT5C GEMIN6 LSM7 GUK1 RNF113A SNRPD2 ADISSP RPS23 SETX LAMTOR4 AASDH UFD1 RPL36 KRTCAP2 DICER1 ATP5MC2 EMG1 NFKBIL1 PLEKHM3 YBX3 TMSB4X LYRM4 RPL15 NCOA1 MYL6 AP2S1 SNRPC POLL NOSIP NARF TRMT112 MACF1 BCOR SCO1 USF3 NF1 RPP30 KIAA0232 PPIH TRIR RBX1 NEMF PPARA RPL39 RBL2 PQBP1 TMEM219 DYRK4 MRPL11 RPL36A VPS13D RBIS VHL RSL24D1 TRAPPC10 SECISBP2L ZNF609 INAFM1 KIDINS220 PDZD11 STX17 RALGAPA1 SEC24C PRPF31 UTP14C EXOSC1 RPL10 AIP PPIA SYNJ1 ZNHIT1 PTRH2 ARF5 RPL29 RPL26 REL CKLF RPS9 POLR1D GAPDH MRPL40 PARL MYO18A HUWE1 MYDGF FXYD5 PCNX1 UBR5 SHPRH SSBP4 TRIP11 SH3BGRL3 PFN1 NOP53 IGBP1 RPS27 TMPPE OST4 NR2C2AP POLR2H CHD8 RPL36AL VPS13C RPL10A CTNNBL1 SON RPS15 NENF TMEM258 ERGIC3 PLEKHA7 PTMA CNOT1 MRPL43 MYCBP2 CD63 POLR2J POP7 ARPC3 PPFIA1 SGF29 EXOSC5 TMEM256 RPS18 DGUOK GPATCH8 IFITM3 MRPL24 GTF2I BIRC6 BOD1L1 RPLP1 TRIM44 PSMG2 CDKL1 RPL14 SELENOW RPS7 ZNRF3 SUMO2 RPL9 SSBP1 PFDN4 RPS2 IPPK LPIN2 POLR1H FAM89B RPL31 MZT2B MTM1 RNF181 STX10 B3GALT9 MRPL17 VPS13B ELOB RPSA UBR2 DYNLL1 GCC2 TPT1 SYNJ2BP MCM9 PDLIM1 WDFY3 RFC2 EIF3D RPS6 UXT EIF3E RPS13 SPG11 BUD31 ROMO1 SERPINB6 RPL13A RPS12 RPS14 RPL7A ZNF592 NBEAL1 GPX1 RPS21 RP9 ANKRD39 TRPM7 KXD1 PDCD5 RPS24 UBXN1 RPS17 MGMT NME1 KLHL27 NXT1 NSMCE1 NCOA2 RPL19 BBX CDC34 SYNRG SF3B6 SNRPA ZNF770 ZNF394 SF3A2 PA2G4 EIF3I VWA8 RPS25 DYNC1LI2 RPS16 WWC2 BPTF RPL37A DNAAF9 SELENOH RPL24 SETD2 RPS28 PSMB3 SMG6 TWF2 RPL38 HCFC1R1 COA8 CCDC59 RFXANK RPS8 ANKRD17 ERCC1 RPL13 SYNE2 NUDT1 ATP10D BABAM1 NR2C2 EP300 CNPY2 COA4 ASH1L RPL5 FBXW2 EMP3 SMCR8 FAM168B ARHGEF12 HIKESHI CHMP2A MGA TBCA RPS27A TIMP1 MED13 BID ELOF1 EYA3 RNF7 ERCC4 NEK1 RPS4X CLIC1 ZNF581 HERC1 RANBP1 PSMC3 HECTD4 EEF1B2 TAGLN2 MYG1 RPL35A SNRPB2 RRAS GIGYF2 EIF3G EIF3F VKORC1 PPP1R14B METTL5 SNRPE SNX1 S100A13 SSR4 CUEDC2 UBE2M RPL8 TOMM7 SQOR ARFGEF2 RHOC RBMX2 BRPF3 FBL SSR2 OPHN1 RPS5 FLOT1 RPL4 FAM32A RPL6 DPCD C1orf54 THG1L NFAT5 ALG11 ZNF106 ACBD6 MZT2A RPL35 UBE4A INO80 ZBED6 RPL27A EEF1D PRMT1 EVC

Column: JCMM-23-7762-s003.xlsx-UACA_cor_data-symbol
Caption: All data sets generated/analysed for this study are included in the manuscript and the **[Link]**  Click here for additional data file
Genes (499): SIPA1L2 EOGT GIPC3 CYYR1 TAGLN ACVRL1 CALHM5 ASPN LMOD1 MRPL15 ARHGEF17 ENC1 PPP1R12A LHFPL6 FARSA RAPGEF4 ABL2 CD248 ATP6V0C HACL2 RUNX1T1 DCTPP1 PAMR1 FILIP1 CSPG4 RESF1 PIK3C2B SHROOM4 LRRC17 MGP ZNF532 CPED1 ESRRA ITGA9 ARAP3 SYNE3 SKIL DUSP7 SKI ECSCR NDUFB3 UNC5C LRRC70 DOCK9 ZFTA ACTA2 ADCY4 OLFML1 PRRG3 MRPS12 PRR16 COL8A1 RASGRP3 PDE3A PLEKHG1 HDDC3 FAM241A TRPC4 EIF3K RGS7BP P2RY1 CHCHD2 SMIM20 TMEM186 COX14 DDR2 TACO1 EFNB2 GPR161 SLC25A39 NDUFB2 NUDT22 ECM2 PRSS23 PPIF PCDH12 ZNF423 GIMAP7 HOOK3 CDH13 SHE C3orf70 ADAMTS7 ATP6V1E1 KMT2E SEMA4C POP4 ORMDL2 SGIP1 NRP1 INHBA RBMS3 UNC5B DCHS1 SPARC MRPS23 FKBP7 NEURL1B DISC1 SNRNP25 ITGA8 NID1 RBFOX2 LDLRAD4 NMUR1 NOTCH3 COL15A1 CDH5 FBLIM1 ZBTB46 NUDT16L1 OR51E1 CACNA1C PTGES2 COPS7A PTPN12 ANAPC15 FOXS1 FOXC2 TAL1 RASL12 APBB2 CLEC14A HEPH ENTPD1 HSPG2 GUCY1B1 HYCC1 PREX2 JAG1 LINGO1 CEP112 POLR3K ARHGEF15 HIP1 USHBP1 TBXA2R NID2 CASP8AP2 PGM2L1 HRC UQCC4 TIMM17B TIMMDC1 RBMS1 FHIP2A KIRREL1 EDNRA UACA DGKH KCTD15 NOVA2 ADGRL3 DLX6 RHOJ ROCK2 DNAJA3 SH3GLB1 KLHDC8A HEY2 EPHA3 LDLRAD2 MRPL4 POLDIP2 NGF ARMC6 DOCK6 PLEKHG2 LAMTOR1 PLXND1 PGAM5 ITGA11 ACAN TRPC6 IRAG1 CAVIN1 HMCN1 FLT1 NDUFA9 COX6A1 TMOD2 ABCC9 L1TD1 GFOD1 STARD13 MRPS7 ZNF25 FHL5 PIEZO2 NDUFB9 AFAP1L1 SNAI2 LZTS1 FRMD4A CDK17 NRIP2 CD34 YIF1A CHSY1 CD93 CHSY3 PYGM ATP5MC1 ETS1 PECAM1 GASK1B FBXL7 CCDC102B TIMM29 TANC1 TSFM CLEC1A KDR NDUFS3 PLN DLC1 ADGRA2 CCM2L ANO1 TIPE1 XYLT1 ELN RFLNB AOC3 MRPL34 ARHGEF10 DLX1 NOTCH1 CYC1 ZEB1 NDUFA6 CAMK4 TRIB2 NIN MYCT1 PSMD9 THY1 CHST1 TMEM129 PDGFB FOXD2 COA3 CALHM2 DACT3 ELK3 COL4A2 GRK5 CILK1 ANTXR1 COL4A1 CALCRL UQCRC1 AIMP2 MMP16 SLC5A4 NUAK1 LBH NAXE SPRY1 MCRS1 GUCY1A2 MYOCD DAAM2 ZFHX3 TSHZ3 CYGB COL5A1 ECI1 ATP5F1B ROBO4 ADARB1 SRGAP2C TMX2 NDUFV1 ESAM OLFML2A MCAM OTUB1 COX7B CEP85L LAMA4 PCDH17 SLC25A11 SNAI1 NFASC OR51E2 UTRN DMAC2 KANK2 ADRA1B TMEM47 BCL6B ZEB2 C20orf202 NAV1 GPR20 COL21A1 LRRC8C PLXDC1 ATP6V0B PRKAG1 TCF4 ZNF521 AFAP1L2 TMEM147 ATP1B2 JAM3 ANO2 SOX7 NRARP GUCY1A1 ADAMTS2 PCDH18 MMRN2 LRRC32 PTPRB SPRED1 GPR176 SOX17 ZNF641 COQ9 MYH11 COASY POSTN ZFPM2 ATXN1 PKD1L1 FMNL3 LHX6 ARHGAP23 COL5A2 F2R SH3PXD2A MYO1B LSM4 NDUFS8 LDB2 GIMAP8 PEAR1 DDX28 S1PR3 SULF1 APLNR STIM2 SYNJ2 OLFML2B TANGO2 PPM1F KCNN3 SH2B3 PLSCR4 PLXNA2 RFTN2 HEG1 SYS1 COL12A1 COL1A2 NDUFAB1 S1PR5 KCNJ11 SNED1 GIMAP1 GLI2 TXN2 HECW2 KCNAB1 TIMM50 PTGIR FCHSD2 NOTCH4 BGN GARRE1 TNRC6C ENG HEYL JCAD HSPA12B EPC1 NES SLIT3 MSRB3 TMEM204 RGS5 ATG4D RBMS2 PCBD1 SMC6 NOS3 BNIP2 SH2D3C SLC33A2 VASH1 A2M PEAK1 TRIL LPP APEH GJA1 CARD8 PHACTR2 UQCRFS1 MIEN1 SPRY4 UQCR11 ATP6V1F TPPP3 HECA DENND2C FLT4 ZNF792 GJC1 CIAO2A FBN1 TMEM106C SLCO1C1 UQCR10 MRPS16 GET3 SLFN5 TOM1 ERP29 PHB1 POPDC2 FAM162B TIE1 COX5A GPR4 MANBAL CALD1 ADGRL4 YIPF2 KCNJ2 COPRS DIPK2B THSD1 TP53I11 COL3A1 ERG ROBO1 TUFM STARD9 DLX5 MAPKAPK3 ANKRD50 EBF1 TMC7 ITGA1 EBF3 GNG2 ASAP1 ATP8B2 CNRIP1 DLL4 ARID4B PDE5A GRAP MEF2C CEP135 PXDN CPNE5 AFAP1 REM1 PLEKHJ1 MDH2 MLST8 FILIP1L FYN CYB561D2 SLC35A2 MYOM1 PALMD ATP5MG PDGFRB SCARF1 SLC6A1 PRKG1 DKK3 MAP4K4 NDUFS7 LIX1L COX8A TGFB1I1 GYPE SEPTIN7 MPRIP PMEPA1 FGD5 SYNPO2 MRPS35 SLC35F1 NFATC4 SEPTIN4 ADAMTS5 EPAS1 RASAL2 RAPGEF5 PRDX5 FLI1 MICAL2
